Gene lists read by software from the paper's tables and supplementary files (Rummagene). Names were converted to human gene symbols, whatever the organism studied; row order is not kept.

Genes (10): SUPT20H, C7, C3, C6, C5, C4A, C9, PLAC8, C12orf57, C2
Column: 267_2025_Article_2307.nxml-Table_3-Label

Paper: PMC12672614
